Paper: PMC12524450
Source: Rummagene, which extracts columns of genes from supplementary tables. Genes are given as human symbols even where the study used another organism, and not in the table's order.

Column: ijms-26-09755.nxml-Table_1-Disease
Genes (9): AR, ATN1, ATXN1, ATXN3, ATXN7, CACNA1A, HTT, STATH, TBP

Column: ijms-26-09755.nxml-Table_2-Genes
Genes (9): AR, ATN1, ATXN1, ATXN2, ATXN3, ATXN7, CACNA1A, HTT, TBP

Column: ijms-26-09755.nxml-Table_3-Disease
Genes (8): AR, ATN1, ATXN1, ATXN3, ATXN7, CACNA1A, HTT, TBP
